Gene lists read by software from the paper's tables and supplementary files (Rummagene). Names were converted to human gene symbols, whatever the organism studied; row order is not kept.

Genes (1402): AAGAB, AARS1, ABCA2, ABCA3, ABHD10, ABHD12, ABHD2, ABHD8, ABL1, ABR, ACAA1, ACACB, ACADM, ACBD3, ACBD5, ACER3, ACKR1, ACLY, ACSBG1, ACSL3, ACTB, ACTN4, ACTR1A, ACTR3, ADAMTS10, ADAP1, ADAR, ADCYAP1, ADD1, ADD2, ADGRB1, ADGRG1, ADISSP, AFDN, AGAP1, AGAP2, AHSA1, AIFM3, AKAP12, AKIRIN2, AKT1, AKT3, ALDH6A1, AMER2, AMIGO1, AMIGO2, AMPD2, AMPH, AMY2B, AMZ2, ANAPC2, ANAPC4, ANGPTL4, ANK2, ANKFY1, ANKRD10, ANKRD17, ANKRD23, ANKRD6, ANKZF1, ANO8, AP1M1, AP2B1, AP2M1, AP3B2, AP3D1, AP3M2, AP4B1, APBA1, APBB3, APEX1, APH1A, APH1B, APMAP, APPL1, ARC, AREL1, ARFGAP2, ARFRP1, ARGLU1, ARHGAP23, ARHGDIB, ARHGEF10L, ARHGEF11, ARHGEF12, ARHGEF17, ARHGEF25, ARHGEF3, ARHGEF40, ARL1, ARL2, ARL6IP5, ARLN, ARMH3, ARNT2, ARPC5, ARRB2, ASCC2, ASIC1, ASNS, ASXL1, ATCAY, ATG13, ATG2B, ATG4B, ATG9A, ATP11A, ATP13A2, ATP13A3, ATP1A2, ATP1A3, ATP1B2, ATP2B2, ATP2B4, ATP5F1C, ATP5MJ, ATP6V1A, ATP6V1C1, ATP6V1E1, ATP8A2, ATP8B2, ATP9A, AVPI1, AXIN1, B4GALT5, BACE1, BAD, BAG4, BCAS2, BCKDK, BCL2L13, BCL2L2, BCL6, BCL9, BHLHE40, BICRAL, BLTP1, BLZF1, BNIP3L, BOD1, BPNT2, BRAT1, BRD1, BRD3OS, BRINP2, BRSK2, BSCL2, BSN, BTBD2, BTG2, BTRC, C12orf43, C12orf76, C6orf62, CACNA1A, CACNA1B, CACNA2D1, CACNA2D3, CACNB1, CACTIN, CACYBP, CADM3, CALB2, CALCOCO1, CALM1, CALM3, CAMK1D, CAMK2A, CAMK2G, CAMK2N2, CAMKV, CAMTA2, CAP2, CAPN15, CARMIL3, CARNS1, CARS1, CARS2, CASP3, CBLN1, CBX1, CBX6, CBX7, CBY1, CCAR2, CCDC107, CCDC124, CCDC50, CCDC85C, CCDC88B, CCDC9, CCDC93, CCDC9B, CCND3, CCNY, CCSAP, CCT7, CD200, CD276, CD2BP2, CD47, CDC34, CDC42BPB, CDC42EP4, CDC50A, CDH2, CDIP1, CDK14, CDK9, CDKN1B, CDR2L, CDS1, CEBPG, CELF1, CELF5, CEND1, CEP70, CERK, CERS1, CERS2, CETN3, CFDP1, CHD5, CHERP, CHGA, CHID1, CHMP1A, CHMP2B, CHMP6, CHP1, CHST10, CIC, CINP, CIRBP, CIRSR, CKB, CLASP1, CLASP2, CLCN6, CLDN5, CLEC11A, CLEC3B, CLIC4, CLIP2, CLIP3, CLSTN3, CLTB, CLTCL1, CLU, CLUH, CMTM5, CMTR1, CNGB1, CNNM1, CNOT1, CNP, CNR1, CNTROB, COBL, COG1, COLGALT1, COMT, COPE, COPS7A, COQ4, CORO1C, COX7A2L, CPEB1, CPOX, CPSF4, CRAT, CRK, CRMP1, CRTC2, CRY2, CSDE1, CSE1L, CSPG4, CSRNP1, CTBP1, CTDSP1, CTNNBIP1, CTNND1, CTNND2, CTSD, CTTN, CUEDC2, CUL2, CUX1, CWC22, CX3CL1, CXCL16, CYBC1, CYFIP1, CYTH1, DAAM1, DAB2, DACT3, DAGLA, DAPK1, DAZAP2, DBN1, DBNDD2, DCAF8, DCLK1, DCUN1D2, DCUN1D4, DDIT4, DDN, DDRGK1, DDX17, DDX23, DDX24, DDX49, DDX56, DDX6, DENND5B, DGKD, DGKZ, DHTKD1, DIABLO, DICER1, DIP2C, DIPK1B, DIRAS2, DISP2, DKK3, DLG2, DLGAP4, DLX1, DMAC1, DMTN, DNAJB1, DNAJB5, DNAJC11, DNAJC12, DNAJC13, DNAJC5, DNAJC6, DNAL1, DNAL4, DOCK9, DOK4, DPP8, DPYSL2, DST, DTNA, DTX1, DTX4, DUSP26, DUSP3, DUSP6, DYNC1H1, DYNC1I1, DYNLL2, DZIP1, E4F1, EAPP, EBF4, ECE1, ECHS1, EDNRB, EEF1A2, EEF1D, EEF2, EFHD2, EFR3B, EGFL7, EHD2, EIF2B5, EIF3G, EIF4A2, EIF4G1, EIF5A, EIF5B, ELAPOR1, ELAVL1, ELMO1, ELMOD1, ELN, ELOA, ELOF1, ELP1, EMC8, EME2, EML2, EML4, ENO2, ENPP2, ENSA, ENTPD4, ENTR1, EP400, EPB41, EPB41L1, EPHA10, EPN2, ERAL1, ERLEC1, ESS2, EVA1C, EXD2, EXOSC7, EXOSC8, EXTL2, EXTL3, EZH1, FA2H, FAAP100, FADS2, FAM110B, FAM168A, FAM174B, FAM181B, FAM193B, FAM20B, FAM20C, FAM219A, FAM234A, FAM241B, FAM43B, FAM53B, FANCA, FANCL, FARP1, FARSB, FAXDC2, FBRSL1, FBXO21, FBXO27, FBXO3, FBXO41, FBXO44, FBXW5, FCHSD2, FEZ1, FGF12, FGFR2, FGFR3, FKBP10, FKBP1A, FKBP8, FLCN, FLII, FLOT2, FMNL2, FNBP1, FNDC4, FNDC5, FOCAD, FOS, FOSL2, FOXP4, FRS3, FSCN1, FSD1, FUCA2, FUS, FXYD6, FYN, G3BP2, G6PC3, GABARAPL1, GABBR2, GABRB2, GABRG2, GAK, GALNT17, GALNT18, GAP43, GAPDH, GAREM2, GARS1, GATAD2A, GATB, GBA2, GDAP1, GDE1, GDF1, GDI2, GFER, GGA2, GHITM, GID8, GIMAP7, GIPC1, GIT2, GLS, GMPR, GNAO1, GNAQ, GNAZ, GNG11, GNG2, GNL3, GNPDA1, GOLGA2, GOLGA3, GOLGA4, GOLGA7B, GOLIM4, GOSR2, GPBP1, GPCPD1, GPM6A, GPN1, GPR107, GPR162, GPR83, GPRC5B, GRAMD1B, GRIA2, GRIK2, GRIN1, GRIN2B, GRK6, GSTO1, GTF2A2, GTF3C1, GUCY1B1, GUSB, GYG1, H1-0, H1-10, H2AZ2, HACD3, HACL2, HAX1, HCFC1R1, HCLS1, HCN2, HEATR5B, HERC1, HERC2, HERC3, HEXIM1, HGS, HID1, HILPDA, HIP1, HIP1R, HIPK2, HK1, HMG20A, HMG20B, HMGXB3, HNRNPA3, HNRNPAB, HNRNPC, HNRNPDL, HNRNPK, HNRNPM, HPCAL4, HRH3, HSP90AA1, HSPA2, HSPA8, HSPA9, HSPD1, HYOU1, ICA1, ID1, IDUA, IFFO1, IFI30, IFIT5, IFT22, IL17D, IL4R, ILF3, INA, INO80C, INSYN1, INTS10, IP6K1, IP6K2, IQSEC1, IRF2BP1, IST1, ISYNA1, ITGA3, ITGA6, ITGA7, ITGB1, ITGB4, ITM2C, ITPK1, JAG2, JAGN1, JAK1, JKAMP, JMJD1C, JMJD4, JOSD1, JPH3, KBTBD11, KCNIP2, KCNMA1, KCNQ3, KCTD13, KCTD2, KCTD20, KCTD3, KHSRP, KIAA0319, KIAA0513, KIAA1191, KIAA1549L, KIAA2013, KIDINS220, KIF13B, KIF1A, KIF1C, KIF21B, KIF3C, KIF5A, KIFC3, KLF9, KLHDC8B, KLHL26, KLHL29, KLHL3, KLHL7, KMT2B, LAMTOR4, LAPTM4A, LAPTM4B, LAPTM5, LARP4B, LATS1, LDLRAD3, LGI3, LONRF2, LPCAT1, LRCH4, LRP1, LRP11, LRP4, LRRC32, LRRC8A, LRRFIP2, LRRN2, LRSAM1, LRTM2, LSAMP, LSM14A, LTAP1, LTBP4, LUC7L2, LY6H, LZTR1, LZTS2, MAD2L1BP, MAEA, MAFK, MAG, MAN1B1, MAN2B2, MAP1A, MAP2K2, MAP2K4, MAP3K10, MAP3K11, MAP3K9, MAPK1, MAPK3, MAPK8IP2, MAPK8IP3, MAPKAP1, MAPKAPK2, MAPRE3, MARCHF9, MARCKS, MARK4, MAST1, MAST2, MAST3, MAT2A, MAX, MBD2, MBD3, MBNL1, MBOAT2, MCAT, MCM7, MCRS1, MDH2, ME1, MEAF6, MED16, MED8, MEF2D, MEGF9, MESP1, METRN, METTL3, MGAT1, MGAT3, MICAL3, MIDN, MINDY2, MKRN1, MLF2, MLLT1, MLLT11, MLX, MLXIP, MMADHC, MMP17, MMS19, MOAP1, MOB2, MON1B, MPC1, MPHOSPH10, MPRIP, MPV17L2, MPZL1, MRAS, MRPL22, MRPL28, MRPL39, MRPL58, MRPS2, MRPS26, MRPS34, MRPS35, MRPS6, MTCH1, MTFR1L, MTHFD1, MTIF3, MTMR2, MTSS1, MUS81, MVB12B, MXD4, MYH10, MYH7B, MYH9, MYLK, MYO9B, MYRF, MYT1, MYT1L, N4BP1, N4BP2L2, NAA16, NACA, NACAD, NACC2, NADK, NAGPA, NAP1L4, NAPA, NAPB, NARS1, NAT10, NAT9, NCAM1, NCAPH2, NCBP2AS2, NCKAP1, NCLN, NCS1, NDFIP1, NDRG2, NDRG4, NDUFA8, NDUFB1, NDUFB7, NDUFC2, NDUFS7, NDUFS8, NECAB3, NEFL, NELL2, NENF, NES, NEURL1, NEURL4, NF2, NFASC, NFE2L1, NFIA, NGEF, NHERF1, NIPSNAP2, NLGN2, NME3, NMT1, NOAZFP, NOL8, NOLC1, NOP9, NPAS2, NPDC1, NR4A1, NRCAM, NRF1, NRP1, NRP2, NRSN2, NRXN1, NSD1, NSF, NSG2, NSL1, NSMAF, NT5C2, NTM, NTNG2, NUCB1, NUCLEOLIN, NUDCD3, NUDT21, NUDT3, NUP210, NUP62, NXF1, NYAP1, OCEL1, OGDH, OGDHL, OLIG1, OLIG2, OPTN, OSBPL7, OXSR1, P4HB, PALLD, PALM, PAPOLA, PARM1, PARP1, PARP10, PBXIP1, PCBD1, PCBP4, PCED1A, PCMT1, PDCD6, PDE4DIP, PDGFA, PDHX, PDIA3, PDIA6, PDK2, PDXP, PELI1, PELI3, PELP1, PEMT, PEX26, PFDN1, PFKM, PGAM5, PGAP4, PGLS, PHB1, PHC2, PHF24, PHGDH, PHRF1, PI4K2A, PIGT, PIH1D1, PIK3CB, PIK3R2, PIM3, PINK1, PIP4K2B, PISD, PITHD1, PITPNA, PJA2, PKD1, PKN1, PLCB1, PLD3, PLEKHA6, PLEKHH1, PLEKHM2, PLEKHM3, PLK2, PLPP4, PLPP7, PLPPR2, PLSCR1, PLXNA1, PNMA1, PNMA2, PNMA8B, PNN, PNPO, PODXL2, POGK, POLDIP2, POLDIP3, POLL, POLR2A, POLR3E, POMGNT1, PON2, POR, POU6F1, PPFIA2, PPFIA4, PPIP5K2, PPM1A, PPM1F, PPME1, PPP1CC, PPP1R12B, PPP1R16B, PPP1R1A, PPP1R37, PPP1R3E, PPP2R5B, PPP2R5C, PPP3CA, PPP3R1, PRDX3, PRDX6, PREP, PRKAB2, PRKAR1A, PRKCB, PRNP, PRPF19, PRR18, PRR36, PRRT2, PRUNE2, PSD, PSIP1, PSMA4, PSMA7, PSMB1, PSMB4, PSMB6, PSMB7, PSMD3, PSMD4, PSMD5, PSMD9, PTBP1, PTBP3, PTGES2, PTGR2, PTOV1, PTPA, PTPN18, PTPN5, PTPRD, PTPRF, PTPRM, PTPRS, PTPRT, PUM1, PURG, PXDC1, PXN, PYCR2, QSOX1, RAB10, RAB11A, RAB11B, RAB11FIP3, RAB11FIP5, RAB1B, RAB22A, RAB2A, RAB35, RAB3A, RAB3GAP1, RAB40B, RAB40C, RAB4A, RAB4B, RAB5A, RAB6A, RAB6B, RABGAP1, RAI1, RALGDS, RAN, RANBP6, RANGAP1, RAP1A, RAPGEF2, RBFOX3, RBM27, RBM5, RCAN2, REC8, REEP2, REPIN1, RETREG3, RFK, RFTN1, RFXANK, RGL1, RGP1, RGS11, RHNO1, RHOA, RHOBTB3, RHOT2, RIC8A, RIDA, RIMS3, RIMS4, RNASEH2C, RND1, RND3, RNF126, RNF13, RNF187, RNF20, RNF215, RNF216, RNF220, RNF24, RNFT2, RNPEP, RPL15, RPN1, RPRD1A, RPS12, RPS16, RPS17, RPS5, RPS6KA1, RPS6KL1, RRBP1, RRP1, RSRC2, RTCB, RTF2, RTP5, RUNDC3A, RXRA, RYR1, SACM1L, SAP18, SARNP, SCAF1, SCAMP3, SCAMP4, SCAP, SCD, SCFD2, SCMH1, SCN2B, SCN3B, SCPEP1, SCRN1, SDC3, SDCBP2, SDR39U1, SEC13, SEC31A, SECISBP2L, SELENOK, SELENOP, SENP2, SEPHS1, SEPTIN3, SEPTIN4, SERINC1, SERP1, SERPINB6, SERPINE2, SERPINH1, SERTAD3, SETD1A, SETD5, SETX, SF3B1, SFXN3, SGSM1, SGSM2, SH2B1, SH3BGRL3, SH3GL3, SH3PXD2A, SHANK1, SHANK3, SHISA7, SHTN1, SIDT2, SIPA1, SIPA1L2, SKI, SLC11A2, SLC13A3, SLC1A2, SLC1A3, SLC20A1, SLC25A18, SLC25A22, SLC29A4, SLC2A1, SLC2A5, SLC35B2, SLC37A3, SLC38A1, SLC39A1, SLC3A1, SLC3A2, SLC41A1, SLC43A2, SLC48A1, SLC4A3, SLC66A2, SLC6A17, SLC6A7, SLC71A1, SLC7A1, SLC7A5, SLC8A2, SLCO2B1, SLIT2, SMG7, SMIM29, SMIM7, SMNDC1, SMOX, SNAP25, SNAP91, SNAPC2, SNAPIN, SNN, SNPH, SNRNP200, SNRNP70, SNX21, SNX30, SNX7, SNX9, SORBS2, SORL1, SOS1, SOX9, SPACA9, SPAG16, SPATS2L, SPEG, SPINDOC, SPINT2, SPIRE1, SPOCK2, SPOUT1, SPPL2B, SPRED1, SPRING1, SPRY4, SPSB3, SQSTM1, SREBF2, SRGAP2, SRP14, SRP72, SRP9, SRPRA, SRRM2, SRRM4, SRSF3, SRSF6, SRSF8, SS18L2, SSBP2, SSBP3, STAB1, STARD3NL, STARD7, STAT3, STIM1, STK25, STK32C, STK36, STK4, STOM, STOX1, STOX2, STT3A, STX1B, SUCLA2, SUDS3, SUGP2, SULF2, SUMO3, SUPT16H, SUPT5H, SURF2, SV2A, SV2C, SYBU, SYN2, SYNE1, SYNGR1, SYNJ2BP, SYNRG, SYT1, SYT11, SYT13, SYT4, TAB2, TACC2, TADA3, TAF10, TAF13, TAF7, TAFA5, TAGLN3, TANC1, TAOK2, TARS1, TASOR, TASOR2, TBC1D10B, TBKBP1, TCF25, TCF4, TCOF1, TCTA, TECPR2, TEF, TENM3, TF, TFG, TFRC, THEM6, THEMIS2, THRA, TIMP2, TIMP3, TIPE1, TJP1, TJP2, TLCD3B, TLE5, TLN2, TM9SF4, TMED9, TMEM109, TMEM126B, TMEM130, TMEM131, TMEM132A, TMEM132C, TMEM167B, TMEM170A, TMEM179, TMEM214, TMEM222, TMEM25, TMEM259, TMEM59L, TMEM91, TMOD2, TNIP1, TNKS, TNKS2, TNR, TNRC18, TOB1, TOLLIP, TOM1L2, TOMM20, TOMM40, TOMM5, TOMM70, TOR1A, TOR1B, TOX4, TP53BP1, TP53I11, TPCN1, TPM3, TPST2, TRAF3, TRAK2, TRAM1, TRAPPC6B, TREH, TRIM3, TRIM37, TRIM44, TRIM56, TRIM65, TRIM9, TRIO, TRMT2A, TRPC4AP, TSC1, TSC22D1, TSC22D4, TSEN15, TSPAN13, TSPAN17, TSPAN3, TSPOAP1, TSPYL1, TSPYL4, TTC33, TTC5, TTC9C, TTLL7, TTYH1, TUBB3, TUBB4A, TULP4, TWF2, TXNRD1, U2AF2, UBAC2, UBAP1, UBE2H, UBE2K, UBE2L6, UBE2QL1, UBE3B, UBE4A, UBFD1, UBL3, UBXN11, UBXN7, UHMK1, ULK1, UNC13A, UNC45A, UQCR11, UQCRC2, USP20, USP24, USP34, USP5, UTRN, UVRAG, VAC14, VAMP5, VAMP8, VAT1, VAT1L, VAV2, VCP, VPS26A, VPS36, VPS8, VSTM2L, WASHC4, WDFY1, WDR45B, WDR47, WDR48, WDR55, WDR59, WDR6, WDR82, WDR91, WNK1, WSCD1, WSCD2, WWC1, WWTR1, XAB2, XPC, YEATS2, YPEL5, YWHAB, YWHAG, YWHAH, ZACN, ZBTB4, ZC3H7A, ZCCHC17, ZCCHC24, ZDHHC22, ZDHHC5, ZER1, ZFAND5, ZFP36L2, ZFP41, ZFYVE26, ZNF106, ZNF219, ZNF276, ZNF414, ZNF444, ZNF507, ZNF512, ZNF598, ZNF664, ZNF776, ZNF787, ZNFX1, ZSCAN30, ZYG11B, ZYX, ZZEF1
Column: 41467_2020_20087_MOESM11_ESM.xlsx-Supplementary_Data_8B-MohammadiVg_BRNHPT
Caption: S-LDSC. We determined that the non-coding annotations retained the bulk of the overall signals (**8**)  Supplementary Dataset 8

Genes (1401): AARS1, ABCA2, ABCA3, ABCB9, ABCF3, ABHD10, ABHD4, ABHD8, ABR, ACAA1, ACAP3, ACAT2, ACD, ACE, ACKR1, ACLY, ACOX1, ACSL6, ACTB, ACTN1, ACTN4, ACTR2, ACTR3, ADAM23, ADAMTS1, ADAMTSL2, ADAP1, ADAR, ADCY1, ADCY5, ADCY9, ADD1, ADGRA1, ADGRB1, ADGRB2, ADNP, AFAP1, AFG3L2, AGAP1, AGAP2, AGRN, AGTRAP, AHCYL2, AHNAK, AIFM3, AJAP1, AKIRIN2, AKNA, AKR1A1, AKT1, AKT2, ALAS1, ALDH5A1, ALKBH5, AMD1, AMER2, AMPD2, AMPH, ANGEL1, ANK2, ANKFY1, ANKH, ANKLE2, ANKRD23, ANKRD33B, ANKS1B, ANO3, ANO8, AOPEP, AP1B1, AP1S1, AP2A2, AP2B1, AP2M1, AP2S1, AP3D1, AP3S2, APBA1, APBA2, APBB3, APEX1, APH1A, APMAP, ARAP1, ARAP2, ARC, AREL1, ARF3, ARFRP1, ARHGAP23, ARHGAP29, ARHGAP35, ARHGAP39, ARHGEF25, ARHGEF26, ARHGEF37, ARID4A, ARL1, ARL3, ARL6IP1, ARNT2, ARRDC2, ASCC2, ASPNAT, ASTN2, ATCAY, ATG101, ATG9A, ATL1, ATOSB, ATP11A, ATP13A2, ATP1A2, ATP1A3, ATP5F1C, ATP5MJ, ATP6V0B, ATP6V1E1, ATP8A1, ATP8B2, ATP9A, ATR, ATRN, ATXN7L3, ATXN7L3B, AXIN1, AZIN1, B4GALNT1, B4GALT2, B4GALT5, BACE1, BAD, BAG3, BAG4, BBX, BCAM, BCAR1, BCKDK, BCL11A, BCL2L2, BCL6, BCL7A, BICRAL, BIRC6, BRAT1, BRF1, BROX, BSDC1, BSG, BTBD10, BTN2A1, BTRC, C1orf198, C1orf52, C2CD2L, C2orf76, C8orf33, CA8, CAB39, CACNA1H, CACNB1, CACNG4, CACTIN, CADM1, CADM3, CALM1, CALM3, CALN1, CAMK1D, CAMK1G, CAMK2A, CAMK2G, CAMKV, CAMTA2, CAPN1, CARNS1, CASP9, CAVIN1, CBX1, CBX6, CBX7, CCAR2, CCDC107, CCDC159, CCDC34, CCDC6, CCDC92, CCDC97, CCNY, CCSAP, CCT2, CCT5, CCT6A, CD200, CD34, CD4, CDAN1, CDC42BPB, CDC50A, CDH2, CDK17, CDK5R1, CDK9, CDKN1B, CELF1, CELSR2, CEND1, CEP170B, CEP43, CERS2, CERS4, CFDP1, CGGBP1, CHCHD4, CHD5, CHERP, CHFR, CHID1, CHKA, CHMP1A, CHMP2B, CHMP6, CHPF, CHRM1, CHRNB2, CHTF18, CIC, CIPC, CIRBP, CIRSR, CITED2, CLASP1, CLASP2, CLDN5, CLSTN3, CLTA, CLTB, CLU, CMBL, CMC2, CNNM1, CNOT1, CNOT6, CNP, CNPY3, CNR1, COASY, COBL, COLGALT1, COMT, COPE, COPS3, COPS7A, CORO1A, CORO2B, COX6C, COX7A2L, CPEB4, CPNE6, CRAT, CRK, CRMP1, CRY2, CSDE1, CSPG4, CSPG5, CSRNP2, CSRP1, CTIF, CTNNBIP1, CTNND2, CTSD, CTTN, CUEDC1, CUEDC2, CUL4A, CUL9, CWC22, CX3CL1, CYFIP1, CYFIP2, CYP2J2, CYRIB, CYTH1, DAB2IP, DAG1, DAZAP2, DBN1, DCAF12, DCAF6, DCLK1, DCUN1D2, DCUN1D4, DDN, DDX17, DDX19A, DDX27, DDX49, DDX6, DEGS1, DEGS2, DENND1A, DENND2B, DERL1, DESI1, DGKE, DHX38, DIP2B, DIP2C, DIPK1B, DLC1, DLG1, DLG2, DLGAP1, DLGAP4, DLST, DMAC1, DMKN, DMPK, DMTF1, DNAJA4, DNAJB11, DNAJB9, DNAJC11, DNAJC12, DNAL1, DNAL4, DNM1, DNM2, DOCK3, DOCK9, DOK6, DPCD, DPP7, DPYSL4, DRC5, DRD1, DSCAML1, DST, DSTYK, DTD1, DUSP5, DUSP8, DVL3, DYNC1H1, DYNC1I1, DYNLL2, DYRK1A, DZIP1, DZIP3, EAPP, ECE1, ECHS1, ECPAS, EDC4, EDEM1, EEF1A2, EEF1D, EEF2, EFNB3, EFR3B, EGFL7, EGLN2, EHD1, EHD2, EID2, EID2B, EIF2AK2, EIF3B, EIF3G, EIF5A, ELMO1, ELP1, EML2, EML4, ENO2, ENPP2, EP400, EPB41L1, EPB41L4B, EPN2, ERAL1, ERBIN, ERLIN1, ERMARD, ERP29, ESF1, ESS2, EXOC6, EXOC7, EXTL3, EZH1, FAM120A, FAM131A, FAM131B, FAM13A, FAM168A, FAM174A, FAM174C, FAM181B, FAM219A, FAM53B, FAM91A1, FANCA, FARSA, FARSB, FBRSL1, FBXL16, FBXO21, FBXO31, FBXO41, FBXO44, FCHO1, FEM1B, FEZ1, FGFR3, FHIP1B, FKBP10, FKBP8, FKTN, FLOT2, FLRT2, FMN2, FMNL2, FNBP1, FNDC10, FNDC4, FNIP2, FOXG1, FOXJ3, FOXK2, FPGS, FSD1L, FUS, FUZ, FZD4, GABRA2, GAD1, GADD45B, GAK, GALNT2, GAP43, GAPDH, GAREM2, GART, GBA2, GBF1, GDAP1, GFOD1, GGCT, GHITM, GIGYF2, GIMAP5, GIT1, GLCE, GLYR1, GMEB2, GMPR, GNAL, GNAO1, GNG11, GNPTG, GOLGA2, GOLGA7B, GORASP1, GOT1, GP1BB, GPAT4, GPATCH8, GPI, GPM6A, GPN2, GPR107, GPR37, GPR37L1, GPR88, GRAMD1C, GRHPR, GRIA2, GRIK2, GRIN1, GRIN2B, GRINA, GRM4, GSK3B, GSKIP, GSTO1, GTF3C5, GTPBP4, GUCY1B1, H1-0, H2AJ, H2AZ2, HACE1, HADH, HAGHL, HAX1, HBEGF, HDAC3, HDGFL2, HDLBP, HECTD3, HEPN1, HERC1, HERC3, HEXIM1, HGS, HID1, HIKESHI, HIP1R, HIPK4, HLF, HMG20B, HMGB1, HMGN3, HNRNPA3, HNRNPAB, HNRNPDL, HNRNPK, HNRNPM, HRH3, HSBP1, HSP90AA1, HSP90B1, HSPA2, HSPA8, HSPA9, HSPBP1, HSPH1, HTT, HYOU1, IBTK, ICA1, ICAM5, ID3, IDH3A, IFFO1, IFT22, IFT38, IFT54, IL17D, IL34, ILK, ILRUN, IMP3, IMP4, INA, INAFM1, INHA, INPP4A, INTS14, INTS3, IP6K2, IRF2, IRF2BP2, IRS2, IST1, ITGA3, ITGB1, ITPK1, ITSN1, IVNS1ABP, JAG2, JAM3, JOSD1, JPH3, JPH4, JUND, KANK3, KATNB1, KATNIP, KCNA2, KCND3, KCNH2, KCNIP2, KCNJ4, KCNN1, KCNQ5, KCTD13, KCTD18, KCTD2, KDELR2, KDM4B, KHSRP, KIDINS220, KIF13B, KIF1A, KIF1C, KIF3C, KIF5A, KIF5B, KIFBP, KIFC3, KLF16, KLF9, KLHDC9, KLHL22, KLHL25, KLHL26, KPNA1, KPTN, KTN1, KXD1, L3MBTL2, LACTB, LAMTOR4, LAPTM5, LASP1, LBR, LENG8, LGALSL, LGI3, LGI4, LHFPL4, LIMK1, LIMS2, LMAN1, LMBR1, LMNA, LMO4, LMTK2, LRP1, LRP10, LRP3, LRRC47, LRRC58, LTAP1, LTBP3, LZTS1, LZTS3, MACROD1, MACROD2, MAFK, MAG, MAGEF1, MAML1, MAN1A1, MAN1B1, MAP1A, MAP1LC3A, MAP1LC3B, MAP1S, MAP2K1, MAP2K2, MAP3K11, MAP3K7, MAP7D1, MAP9, MAPK1, MAPK11, MAPK3, MAPK4, MAPK8IP3, MAPKAP1, MAPKAPK2, MAPKAPK3, MAPRE1, MAPRE2, MARCHF4, MARCHF6, MAST1, MAST2, MAST3, MAT2A, MAU2, MAVS, MAX, MBD2, MBD3, MBOAT2, MBTPS1, MCL1, MCM7, MCMBP, MCRS1, MEAF6, MED11, MED13L, MED29, METAP2, METTL14, MFF, MFN2, MGAT1, MGAT4A, MIA3, MIB2, MIDN, MKLN1, MKRN1, MKRN2, MLEC, MLLT6, MLXIPL, MMP17, MMUT, MOK, MON1A, MOV10, MPC1, MPDU1, MPI, MPND, MPPE1, MPRIP, MPV17L2, MRAS, MRPL4, MRPL40, MRPL44, MRPS2, MRPS25, MRPS26, MSRB2, MSRB3, MTA1, MTCH1, MTCL2, MTF2, MTIF3, MTRFR, MTSS1, MTSS2, MUS81, MYO5A, MYOM1, MYT1L, MZT1, NAA38, NACA, NACAD, NACC2, NADK, NAF1, NAP1L4, NAPB, NARS1, NAT14, NCAM1, NCAN, NCBP2AS2, NCEH1, NCKAP5L, NCS1, NDFIP1, NDRG2, NDRG4, NDST2, NDUFA8, NDUFB1, NDUFB7, NDUFS2, NDUFS4, NDUFS7, NEK1, NELFCD, NENF, NEURL1, NEURL4, NF1, NFIA, NFIX, NFKBIA, NFU1, NGRN, NISCH, NKTR, NLGN2, NME3, NMT1, NOL11, NOLC1, NOP16, NOP56, NOP9, NOVA2, NPDC1, NPLOC4, NPY, NR4A1, NRSN2, NRXN1, NRXN2, NSF, NT5C2, NUBP2, NUCB1, NUCKS1, NUCLEOLIN, NUDCD3, NUP210, NUP62, NYAP1, OARD1, ODC1, OGDH, OLIG1, OS9, OSBPL7, OSTF1, OTUD7A, P4HB, PAFAH1B2, PAK2, PALM, PANK4, PAPOLA, PAPSS1, PARP1, PBXIP1, PCMT1, PCSK2, PDCD4, PDCD6, PDE2A, PDE4A, PDE6D, PDIA3, PDK2, PDLIM2, PDLIM4, PDXP, PELO, PELP1, PEX10, PFKM, PGAM5, PGAP3, PGLS, PGRMC2, PHC2, PHF21A, PHGDH, PHLDA1, PHLPP1, PHRF1, PHYHIP, PHYHIPL, PI4K2A, PI4KA, PIGC, PIGT, PIH1D1, PIK3IP1, PIP4K2B, PIP5K1C, PITHD1, PITPNA, PITPNB, PKD1, PKIA, PKN1, PLA2G15, PLCB2, PLCG1, PLD3, PLEKHG5, PLEKHH1, PLK2, PLPPR2, PLSCR1, PLXNA2, PMP22, PMPCA, PNISR, PNMA1, PNMA8B, PNN, PODXL2, POGK, POLDIP3, POLR2A, POMT1, POR, POU3F3, POU6F1, PPAN, PPFIA2, PPM1A, PPM1H, PPME1, PPP1CC, PPP1R16A, PPP1R16B, PPP1R1A, PPP1R37, PPP1R3E, PPP2R5B, PPP3CA, PPP6R3, PPT1, PRCC, PRCP, PREPL, PREX1, PRICKLE2, PRKACB, PRKCA, PRKCD, PRKCG, PRMT8, PRNP, PRORP, PRPF40A, PRPF8, PRR36, PRRT2, PRRT3, PRTFDC1, PRUNE2, PSD3, PSEN2, PSIP1, PSMA7, PSMB3, PSMB4, PSMB6, PSMD3, PSMD9, PSMF1, PTDSS2, PTGES2, PTGES3, PTOV1, PTPN23, PTPN5, PTPRD, PTPRM, PTPRT, PXMP4, PXN, PYCR3, QKI, R3HDM2, RAB10, RAB11B, RAB11FIP2, RAB11FIP3, RAB1B, RAB22A, RAB2A, RAB35, RAB3A, RAB4B, RAB5A, RAB5C, RAB6B, RABL6, RAD23B, RAF1, RALB, RANGAP1, RAP1A, RAP1GAP, RAP1GDS1, RAPGEF1, RAPGEF2, RASAL1, RASGEF1A, RASL10B, RB1CC1, RBBP6, RBFA, RBFOX1, RBFOX3, RBM17, RBM33, RBM5, RC3H2, RCAN1, REC8, REEP2, REEP5, RETREG2, REV3L, RFTN2, RGL1, RGS7, RHBDD2, RHBDF1, RHOA, RHOF, RHOQ, RHOT2, RIC8B, RIDA, RIMKLA, RIMS1, RIMS4, RIN1, RIN2, RMND5A, RMP64, RNASEH2C, RND1, RNF112, RNF126, RNF139, RNF150, RNF181, RNF187, RNF215, RNF220, RNF7, RNPEPL1, ROCK2, RPL15, RPL27A, RPN1, RPP38, RPS12, RPS17, RPS26, RPS5, RPS6KA2, RPS6KA4, RPS6KB2, RRM1, RSRC2, RTCA, RTN3, RTN4, RUBCN, RUFY3, RUNDC3A, RXRA, RXRG, RYK, S1PR1, SACM1L, SAG, SALL2, SAMD4A, SAMD8, SART1, SC5D, SCAF1, SCAMP3, SCAMP4, SCAMP5, SCARB2, SCHIP1, SCN2B, SCN3B, SCP2, SCRIB, SDC3, SEC14L2, SEC61A1, SEC63, SELENOI, SELENOK, SELENON, SEMA4A, SEMA6B, SEMA6C, SEPTIN3, SEPTIN4, SERINC1, SERP1, SERPINB6, SERPINE2, SESN3, SETX, SEZ6, SF3A1, SF3B1, SFSWAP, SGPL1, SGSM2, SGTA, SH2B1, SH2D5, SH3BGRL3, SH3BP5, SH3GLB1, SH3PXD2A, SH3RF2, SHANK1, SHANK3, SHARPIN, SHISA7, SIK3, SKI, SLC12A6, SLC1A2, SLC1A3, SLC22A17, SLC25A38, SLC25A44, SLC2A1, SLC2A13, SLC35A1, SLC35B2, SLC37A1, SLC39A1, SLC39A14, SLC39A6, SLC39A9, SLC3A1, SLC45A1, SLC4A2, SLC4A8, SLC5A6, SLC6A1, SLC7A1, SLC7A6, SLCO2B1, SLCO4A1, SLF2, SLMAP, SMARCA2, SMARCA4, SMARCB1, SMG9, SMIM12, SMIM14, SMOX, SMUG1, SMYD3, SNAP25, SNAP47, SNAPIN, SND1, SNRNP200, SNRNP70, SNRPA, SNRPB2, SNX1, SNX17, SNX21, SNX30, SNX33, SNX4, SNX9, SORBS2, SORBS3, SOX10, SOX2, SOX8, SOX9, SP2, SPAST, SPATA2, SPATA2L, SPATS2L, SPCS1, SPECC1, SPECC1L, SPG21, SPIN1, SPINDOC, SPINT2, SPIRE1, SPNS1, SPOCK2, SPON1, SPPL2B, SPRING1, SPRN, SPRY4, SPRYD3, SPRYD7, SPSB3, SPTBN2, SPTLC2, SQSTM1, SRP9, SRPK2, SRRM2, SRRM3, SRSF4, SRSF6, SRSF9, SS18, SSNA1, SSRP1, STARD7, STAT3, STK25, STK4, STOML1, STOX2, STRN4, STT3A, STXBP3, SUCLA2, SUDS3, SUGP1, SUMO3, SUN1, SUPT16H, SV2A, SYBU, SYNE1, SYNE2, SYNGR1, SYNGR2, SYNJ2BP, SYNRG, SYT1, SYT11, TACC1, TADA2B, TAF10, TAF6, TAF7, TAFA5, TAGLN3, TASOR2, TBC1D13, TBC1D20, TBC1D5, TBL1XR1, TBL3, TCF25, TCTA, TECPR2, TEF, TENM3, TEX10, TF, TFEB, TFG, TGFB1, THAP7, THRA, THY1, TICAM1, TIMM17A, TIMM50, TIMP3, TJAP1, TLCD3B, TLE5, TM9SF4, TMBIM1, TMBIM6, TMEM121B, TMEM126B, TMEM130, TMEM167B, TMEM186, TMEM204, TMEM222, TMEM38A, TMEM59L, TMEM91, TMEM9B, TMOD2, TMTC1, TMUB2, TNFRSF1B, TNFSF12, TNIP1, TNKS2, TNRC18, TOB1, TOLLIP, TOM1L2, TOMM20, TOMM40, TOMM5, TOMM70, TOR1A, TPCN1, TPM3, TPP1, TRAK1, TRAP1, TRIM33, TRIM44, TRPC4AP, TRUB2, TSC22D1, TSEN15, TSEN54, TSHZ1, TSPAN17, TSPAN3, TSPOAP1, TSPYL4, TSR1, TSSC4, TTBK1, TTC7B, TTC9, TTL, TTYH1, TTYH3, TUB, TUBB4A, TUBGCP2, TWF2, TXN2, TXNL1, TXNRD1, U2AF2, UBAP2L, UBE2D4, UBE2F, UBE2J1, UBE2K, UBE2O, UBE3C, UBFD1, UBL3, UBTD2, UBXN2B, UBXN4, UGCG, UHMK1, ULK1, UNC119, UNC119B, UNC13A, UNC45A, UNC5A, UNKL, UQCR11, UQCRC2, USB1, USP20, USP24, VAC14, VCF1, VCP, VKORC1, VOPP1, VPS13A, VPS26A, VPS26B, VPS37C, VPS37D, VPS39, VSTM2A, VSTM2L, VTI1B, VWA1, WASL, WBP11, WDFY1, WDR26, WDR43, WDR45B, WDR48, WDR5, WDR7, WDR82, WHAMM, WNK2, WRNIP1, WSB2, WWTR1, XAB2, XPO6, XYLT2, YAF2, YDJC, YIF1A, YIF1B, YKT6, YPEL1, YPEL5, YWHAB, YWHAG, YWHAH, ZBTB17, ZBTB20, ZBTB4, ZBTB7A, ZCCHC24, ZDHHC18, ZDHHC8, ZER1, ZFAND5, ZFP36L2, ZFP90, ZFPM1, ZFR2, ZFTRAF1, ZFYVE19, ZHX2, ZHX3, ZKSCAN1, ZMAT4, ZNF22, ZNF264, ZNF316, ZNF317, ZNF346, ZNF358, ZNF362, ZNF365, ZNF385A, ZNF579, ZNF592, ZNF598, ZNF638, ZNF76, ZNF770
Column: 41467_2020_20087_MOESM11_ESM.xlsx-Supplementary_Data_8B-MohammadiVg_BRNNCC
Caption: S-LDSC. We determined that the non-coding annotations retained the bulk of the overall signals (**8**)  Supplementary Dataset 8

Paper: PMC7721881 (part 65 of 81)
